Gene lists read by software from the paper's tables and supplementary files (Rummagene). Names were converted to human gene symbols, whatever the organism studied; row order is not kept.

Genes (752): EEF1A2, GPT2, LY96, RGPD5, ADAMTS14, ASS1, SESN2, MUC1, CXCL1, ST14, SACK1A, VEGFA, PDE2A, ANGPT4, SULT2B1, TF, SPATA6L, IRF1, PHACTR1, SERPINF2, FER1L6, SLC2A1, ELFN2, TFF3, SPINT1, PPP1R1C, IL20RB, NFATC4, TRIM72, ALOX12B, HEY1, TMEM176A, ZHX2, ABLIM3, CACNA2D4, LRRC61, SLC6A9, ZNF813, TCIM, CFAP57, EIF3CL, PDZK1IP1, HOXB9, SLC2A14, LIF, CARD16, TRIM29, ORM1, PTH1R, GYPC, FAM177B, INSC, PEAR1, GPER1, ZMYND15, RGL1, TRIM15, SERPINA3, TMEM145, IGFBP4, ZNF114, FUT2, TMEM88, KCP, CXCL8, BEST1, DUSP8, GALNT18, ABCA5, UPK1B, RCAN1, CPVL, PPP1R13L, XAF1, PIK3C2G, HLA-B, CEBPB, GPIHBP1, FUT6, AKAP12, SYSRN, CAPN8, KCTD11, OCLN, TCAF2, CA9, GREB1, CRYGS, BCL2A1, DMBT1, PTGES, MGAM, TSC22D3, ALS2CL, PHLDB2, OPTN, CLDN18, FUZ, DRAXIN, DNAJC12, SLC22A2, GPR37L1, SOD3, GRIK4, CD163, ROBO3, HAL, IL31RA, CD247, CARD14, TAS2R19, SPDEF, PDGFA, PIP5KL1, TMEM176B, JMJD7-PLA2G4B, MADCAM1, LRRC32, LDHD, SHISAL1, LEKR1, COL5A3, AHSG, VSTM2L, SLC37A2, PRKN, TMEM132B, TCP11L2, VSX1, THBS4, KRT12, COL6A3, ANXA13, MAPK13, RENBP, ADM2, LMNTD2, HSFX1, BDH1, CYSRT1, LRATD2, NLRC5, IL1B, PDLIM2, IGFBP1, EFNA1, DNAH5, GLDC, PER1, EPOR, TNS1, AMZ1, HPN, DDIT4, IER3, NKD2, ACAP1, ADTRP, ZNF750, CALY, RAC2, CRLF2, NUPR1, CD300LB, DEPP1, SERPINF1, RBP4, FAM131C, PPP1R3C, ITIH6, CCDC33, SAMD12, JMY, SPTBN4, ERN2, ABCA7, HES7, ADA2, CCL20, AKNA, NWD2, ODAD1, NDP, PTPRH, OTULINL, LTC4S, SERPINA5, SLC2A3, COL16A1, TNFRSF14, CX3CL1, IL1A, ABCC12, PRRT2, LRG1, RP1L1, SEMA3B, H2AC8, KLF9, MELTF, GRTP1, CACNA1D, ADGRF4, IL36B, SSTR3, L1CAM, PTGS1, TXNIP, TSSK3, DNAH2, CTH, CLGN, JPH2, UPP1, NPIPA9, PROS1, SLC35G2, LOC102724159, NHERF4, KCND2, HLA-C, FBXO32, ENO3, MILR1, BATF2, PPFIBP2, SERPINE1, ADGRG1, TMEM150B, FCAMR, MISP3, HSH2D, PLPPR1, DCN, NEURL3, BAIAP3, FA2H, BATF, TM7SF2, C19orf33, HTR1D, CDA, PER2, FAM167A, ENO2, ARHGDIB, PCP2, GPR35, RNASET2, NIBAN1, DUSP1, PLAU, FUT1, IGFBP3, LAT2, TGFBR3L, PKD1L1, CDKN1C, RAB17, CREG2, FBLN2, LOC400499, DHRS9, CD244, AKR7A3, ATF3, SLC7A9, SYTL3, OAS2, KRT15, LCP1, AQP7B, ENTPD2, CALB2, ECM2, TMIE, NT5M, EGFL7, ARMH1, ABCG1, PMEL, GADD45B, TMEM79, TBX6, LRRC2, SYT7, RARRES2, APLN, H4C5, ADAP1, TBX19, DHDH, GAL3ST2, FOSB, LRP2BP, RNF144B, ITGB2, TRIM9, FYB1, SHANK2, CTSS, PPP1R15A, LCNL1, BDKRB2, RASAL1, MEGF6, GCNA, ANPEP, SERPINA6, ALPK3, MASP1, FIBCD1, SPATA12, CLDN1, RCOR2, PSMB9, GRIN3B, UNC13D, UNC93A, ACP5, TMC5, ITGA5, SDCBP2, AVPI1, ZNF404, PIGR, PID1, AMY2B, KLHDC9, RPTN, BTBD8, USP44, EBI3, SERF1B, CCN5, FAXDC2, NCKAP1L, MAMLD1, ARHGEF6, KCNH2, RBCK1, BIRC7, POFUT4, CSTA, PRODH, ASNS, HES4, CD8A, CBLC, HILPDA, RIMS3, SECTM1, TMEM74B, GTPBP2, MAFK, PRSS22, F12, FBXO27, NCF2, TGM2, ERN1, HAPLN3, FBXO2, BNIP5, MUC5AC, MCF2L2, KLHL38, TMEM163, PDE6C, ZNF563, SSUH2, PICK1, FXYD3, DUSP10, TEN1, FCMR, TLR3, KISS1R, NPTX1, RNF183, BHLHE41, GDF15, CDCP1, KDR, YPEL1, VSX2, ZNF285, SERPINA1, SMPDL3B, RASGRP3, MNMIP1, ULBP2, ADAM28, PLAUR, TM4SF5, ZNF793, CCDC192, CCPG1, EGR2, TGFB3, ALDOC, PNPLA7, PPM1J, SLC5A10, RNF208, CXCL5, GLI1, TACR1, MAST1, SLC24A3, APOA4, C2orf81, HLA-F, ATP2A3, PLIN5, MUC4, PTHLH, PFKFB4, ATP6V0D2, ACSM4, DDIT3, IZUMO4, LOXL2, SCNN1D, KANK3, C1R, TDRP, SDS, ARG2, F7, KNDC1, TMEM178A, RASSF4, CRIPTO, H4C8, NGEF, IFIT1, PKIB, NAT14, LAMC2, KCNC3, TH, CHAC1, GOLT1A, LARP6, ITGAX, TFF1, AZIN2, SLC11A1, CLCN1, PABPC1L, LAG3, SHFL, TUBB4A, KLF15, AREG, BICDL2, UPB1, PPFIA4, F10, HDAC11, MYO7A, PKD1, TJP3, TLL2, TFEC, NBDY, KLRC2, SH2D3C, TBX15, SERPINA4, ALOXE3, PLCXD1, RAB37, ITGA2B, PCDH1, MAFF, CCDC187, MAP7D2, GLRX, C2, SELPLG, PKD2L1, ADSS1, CHST11, GNRH1, CCL28, F11R, MR1, RAPGEF4, SSC5D, C5AR2, PAEP, PRSS8, CAPN12, CLCNKA, CXCL3, HCAR2, UPK1A, ITIH3, MYH14, RNF122, P2RX7, SCG5, ERRFI1, BTG1, MAP3K12, CD7, CD55, AFAP1L1, SIGLEC15, RND1, GMDS, SNPH, ERFE, ZNF438, SRCIN1, INHBE, ADORA2A, C3orf18, NR1D1, RORC, TNC, MYZAP, TTC9B, GGT5, CXCL17, TSLP, PLXNB3, SCUBE1, B3GNT8, SPINT2, CYP1A1, EFNA3, SLPI, ZNF165, TTYH1, GCGR, VNN1, CCNP, SLC45A1, SHC2, TRPC6, NPIPA1, GPNMB, SAXO4, CCRL2, KIF21B, ENTPD3, SYT12, UNC5B, BIRC3, EFEMP2, CCN4, CFAP53, C1QTNF3, TOX2, TNFSF12, PTK6, MCF2L, WFDC13, CXCL2, SLAMF7, MSR1, G0S2, FGF9, STC2, CPT1B, RGS11, SYTL1, SALL4, HYDIN, STAP2, PCOLCE, STAC3, ADGRF1, EPHB2, ACVRL1, ABCA10, BIK, ADGRA2, TMPRSS3, NFIL3, C3, PDGFB, SLC16A6, RAB11FIP4, ZNF71, SPACDR, LIMS2, GALNT16, SGSM1, PYDC1, PCK2, RNF223, CASP1, EREG, KCNK6, ERO1A, TFCP2L1, GSN, CNIH3, SUN3, GSG1, MOGAT3, ICAM1, AHNAK2, DAPP1, SDC4, MYPN, RHEBL1, KCNJ5, DNER, FBXO6, CLEC2D, SPAG8, MMP19, ADPRH, KLC3, ANKRD37, ADGRF5, IGFN1, AJUBA, TBC1D3K, SPIN2A, TMEM45A, DBP, AGT, MT1X, ITGB4, CYP3A5, SBK3, CD72, GZMM, IL1RAP, C19orf73, CXCL16, FUT3, GADD45A, ZNF554, CXCL6, ULBP1, ESRRG, PNPLA1, LAMB3, ISG20, ITGB7, ORAI3, AASS, LCN2, LINGO3, LOX, SORT1, ICAM5, CYTH4, SLC38A5, ALDH1L2, SEC14L5, IL32, HIC1, NAGS, CLIC3, ANGPTL4, PTN, ARID3A, MKNK2, PSG1, CREB3L1, MST1R, PNCK, NKAIN4, BEGAIN, CD33, CYP1B1, MYEOV, TMEM91, SH3BP2, KCNMB3, WDR97, ENPP4, C17orf107, FOXA3, IL36G, DGKA, CPN2, CD163L1, PRTN3, MUC20, TNFRSF10B, EXPH5, RAB20, ITGAL, CHLSN, CNTN6, APBA2, VWA5A, FFAR2, GIPR, BACE2, SMKR1, ARHGAP45, FSTL3, CD82, RASSF2, MAP3K15, NDRG1, RUNX2, IGFALS, SRMS, PTGDS, TNFAIP3, CARD9, CDC42EP1, PRR29, PPL, ASGR1, SLC28A2, BTC, SAMD14, MORN3, N4BP3, SACK1F, CEMIP, PTAFR, GALNT5, C1QTNF12, TNFSF15, COL1A1, CFAP96, SLC9A5, PRSS53, ITPKA, PAPPA2, JAML, MESP1, IL22RA1, ANKRD24, C4BPB, IL37, SRGAP3, DUOXA1, CD79A, KCNIP2, TNFRSF9, GRM4, COL28A1, CASKIN1, IFI27, EGLN3, VDR, DACT3, ABCA6
Column: jitc-14-1-s005.xls-Sheet1-gene_id

Genes (751): ITGB2, FYB1, ENTPD3, PDLIM2, PNPLA1, SULT2B1, FBXO27, LAT2, FFAR2, PYDC1, CLCNKA, ABCA7, POFUT4, PPP1R1C, TNC, MYO7A, SYT7, PICK1, RGPD5, NDP, PLCXD1, KCP, EFNA1, DUOXA1, ZHX2, FAM177B, ATF3, LIMS2, PRSS53, KCNMB3, SHC2, EPOR, AMZ1, UPP1, ALOXE3, C19orf73, ZNF750, ITGA2B, SECTM1, TLL2, ICAM1, PRRT2, CNIH3, ATP6V0D2, FIBCD1, GPNMB, IL1A, FBXO2, TBX6, SLAMF7, PIP5KL1, SLC6A9, CDKN1C, ZNF71, ITGAL, CCDC192, NLRC5, MT1X, NAGS, DNAH2, SEC14L5, PLPPR1, STAP2, SLC16A6, KCNH2, DUSP8, AREG, GMDS, CALB2, EGFL7, SPTBN4, N4BP3, PLAUR, TGFB3, ASS1, TF, ROBO3, CDA, ABCA10, SPINT1, TTYH1, ITGA5, KANK3, F10, PCK2, PCDH1, TM7SF2, PTAFR, ZNF285, BHLHE41, PTHLH, ITGB4, L1CAM, FAXDC2, CXCL16, TMEM150B, PTH1R, EGLN3, HCAR2, PROS1, FAM167A, VNN1, KIF21B, CRLF2, TFCP2L1, SPDEF, MESP1, PDZK1IP1, SLC11A1, LMNTD2, WDR97, PPFIA4, C2orf81, BACE2, HILPDA, PLAU, C1QTNF12, ARHGEF6, TMPRSS3, ODAD1, PTGES, CCN5, OAS2, ULBP1, ENO3, DCN, MAP3K12, BNIP5, CXCL6, IL1B, NFATC4, TGFBR3L, H4C5, UNC5B, SDS, ANGPT4, RNF122, TMEM163, SSTR3, SYT12, TMEM91, ZMYND15, CD247, HES7, KCNK6, UNC13D, MISP3, KCTD11, INSC, CD163, PRR29, ADA2, SBK3, ORM1, PDGFA, CYP1B1, CD244, RIMS3, IGFN1, EBI3, CYP1A1, GALNT5, KLF9, SLPI, PRTN3, C17orf107, TXNIP, CDC42EP1, NAT14, CLGN, C1R, MCF2L, RORC, CARD16, ALPK3, SERPINA1, ADPRH, TH, MORN3, ADTRP, TRPC6, SHISAL1, BATF2, BAIAP3, PTK6, SAXO4, ZNF793, SALL4, FOSB, DUSP10, PTGS1, MCF2L2, SMPDL3B, KRT12, FER1L6, JMY, COL6A3, VSX2, TACR1, SLC38A5, TNS1, CXCL5, INHBE, ABCA6, KCND2, SACK1F, GPT2, RUNX2, TFEC, GIPR, GNRH1, CYSRT1, DAPP1, F11R, LRP2BP, GADD45A, SELPLG, TSSK3, H2AC8, SLC5A10, KISS1R, SCNN1D, TM4SF5, SOD3, ARID3A, GLI1, RAB20, NIBAN1, ANPEP, PPFIBP2, TTC9B, PEAR1, SPATA12, SLC2A1, SLC24A3, EEF1A2, RASAL1, AKR7A3, EXPH5, CLIC3, SERPINA3, ENPP4, BEST1, PAEP, ITIH6, TAS2R19, ABCG1, MELTF, G0S2, IGFBP3, MGAM, PRKN, FUT2, PKD1, TRIM72, BTBD8, H4C8, TMEM132B, CD72, LTC4S, SNPH, SEMA3B, ARHGAP45, JMJD7-PLA2G4B, TFF1, KLC3, STAC3, CAPN12, PPP1R15A, VEGFA, SYTL1, ALOX12B, DHRS9, TUBB4A, PDGFB, CCRL2, GRTP1, CD163L1, CREB3L1, CACNA1D, GALNT18, C3, BIK, EFEMP2, SERPINA5, ORAI3, CFAP96, IRF1, ALS2CL, TCP11L2, GRIK4, ARG2, SPAG8, ADAMTS14, BATF, SRMS, USP44, HTR1D, BICDL2, KNDC1, ECM2, PPM1J, ICAM5, CCL28, CXCL1, EREG, ATP2A3, NCKAP1L, ENO2, APOA4, PPP1R3C, IL31RA, IGFBP4, SLC2A3, PRSS22, NKAIN4, ABCA5, DBP, PPL, TNFSF12, HSH2D, PCOLCE, PKD1L1, SMKR1, PHACTR1, ADM2, CPT1B, EPHB2, CARD9, DEPP1, MUC5AC, TFF3, BDH1, EGR2, HAPLN3, CCN4, ITGAX, C3orf18, AHSG, AMY2B, PDE6C, ITPKA, FUT6, NBDY, CSTA, UGT1A3, SLC35G2, AZIN2, PER1, RASSF4, TMEM145, ANKRD24, CACNA2D4, LAMB3, CD7, ASGR1, RCOR2, C19orf33, FGF9, LY96, FCAMR, CHST11, NCF2, IFIT1, AGT, GSN, KCNC3, RHEBL1, TRIM15, PPP1R13L, LARP6, CCNP, ARHGDIB, ERO1A, RGS11, ADGRA2, KLHDC9, IL20RB, SCG5, PRSS8, NDRG1, LCN2, THBS4, CALY, ZNF404, TMEM74B, CBLC, STC2, MAPK13, GPR35, KCNJ5, DDIT4, ENTPD2, LCP1, SLC45A1, SIGLEC15, DMBT1, ABCC12, ACVRL1, MAST1, COL5A3, GPIHBP1, RAC2, DNAH5, ZNF114, TNFRSF9, SRCIN1, C2, HAL, SLC2A14, CD79A, CHLSN, GLRX, MSR1, TMEM178A, PLIN5, TBX19, PIK3C2G, TCAF2, RNF183, CYP2B6, SLC37A2, CAPN8, HDAC11, PKIB, PABPC1L, TSLP, NGEF, CRYGS, SH2D3C, IL22RA1, ZNF813, CD55, RNF144B, DUSP1, VWA5A, LRRC61, HIC1, ITIH3, FBXO6, GCNA, CTSS, YPEL1, KCNIP2, TGM2, HPN, ESRRG, C5AR2, TBX15, EFNA3, COL1A1, IER3, GOLT1A, BTG1, SERPINE1, ACP5, SLC9A5, KLF15, AKAP12, ANKRD37, GALNT16, MUC20, LCNL1, RND1, PALM2AKAP2, GRM4, VDR, ERN1, BCL2A1, TMIE, SUN3, TSC22D3, RBP4, GSG1, PKD2L1, SDCBP2, DNAJC12, SHFL, C1QTNF3, ADORA2A, MASP1, IL37, HOXB9, ALDH1L2, ELFN2, HYDIN, ISG20, SHANK2, SERPINF2, ABLIM3, CPVL, SPACDR, GAL3ST2, KRT15, SORT1, ANXA13, TMEM176A, PTGDS, CD33, GREB1, FBXO32, SDC4, TMEM176B, PIGR, CHAC1, CASP1, PMEL, GLDC, LDHD, FUZ, SH3BP2, GADD45B, SPIN2A, SPATA6L, DNER, RARRES2, ARMH1, PLXNB3, SSUH2, HLA-F, TDRP, BTC, MAP7D2, SLC28A2, GCGR, EIF3CL, LOXL2, PFKFB4, F7, NWD2, JPH2, LRRC2, GGT5, FOXA3, LRG1, CCPG1, ASNS, PNCK, PID1, SERPINF1, KLHL38, LAMC2, PSG1, CCL20, B3GNT8, PRODH, TNFRSF14, PNPLA7, GTPBP2, CD300LB, DDIT3, MNMIP1, CDCP1, LRATD2, TMEM88, MAFF, CEBPB, MILR1, SESN2, HLA-C, CX3CL1, SERPINA4, PTPRH, TMEM79, GYPC, RPTN, CLCN1, IGFBP1, CXCL8, SLC7A9, HES4, FSTL3, GPR37L1, TBC1D3K, CREG2, ALDOC, HSFX1, MST1R, DHDH, HFE, CCDC33, SERPINA6, UPK1B, CASKIN1, SCUBE1, TRIM29, DRAXIN, TMEM45A, ST14, ZNF438, IL1RAP, GZMM, MEGF6, PAPPA2, CYTH4, WFDC13, DACT3, MYPN, CLDN1, RNF208, F12, PHLDB2, XAF1, COL28A1, RAB17, KLRC2, RNF223, TRIM9, MOGAT3, LOX, HLA-B, ADGRF5, CCDC187, RGL1, NKD2, UPB1, MKNK2, TLR3, ERFE, IZUMO4, AFAP1L1, ACAP1, LINGO3, P2RX7, SERF1B, RASSF2, SSC5D, PTN, CXCL17, ANGPTL4, LRRC32, AHNAK2, CRIPTO, BIRC3, ADGRF1, NPIPA1, GRIN3B, ADSS1, FXYD3, BDKRB2, MYZAP, UPK1A, ZNF563, IFI27, BIRC7, RAPGEF4, TNFAIP3, CARD14, MUC1, CLEC2D, IL32, CXCL2, APBA2, BEGAIN, RENBP, NPTX1, CD8A, KDR, ADAM28, SRGAP3, CLDN18, AVPI1, LEKR1, MADCAM1, CD82, MR1, MYH14, FUT1, PSMB9, MAMLD1, JAML, TNFRSF10B, CTH, CFAP57, ERN2, CFAP53, HEY1, ADGRF4, RP1L1, FUT3, DGKA, C4BPB, TMC5, SAMD12, PCP2, APLN, NT5M, AKNA, MAFK, ZNF554, NEURL3, NFIL3, ADAP1, PDE2A, RCAN1, FAM131C, TEN1, RASGRP3, CXCL3, CYP3A5, MMP19, CA9, NR1D1, MAP3K15, SPINT2, MUC4, ZNF165, TNFSF15, VSX1, CNTN6, OCLN, ITGB7, RNASET2, IL36B, UNC93A, IL36G, ACSM4, SGSM1, GPER1, OTULINL, IGFALS, FA2H, SLC22A2, MYEOV, COL16A1, GDF15, TOX2, SAMD14, CPN2, TJP3, FCMR, VSTM2L, FBLN2, PER2, ADGRG1, SACK1A, RAB11FIP4, LAG3, ULBP2, OPTN, TCIM, ERRFI1, AJUBA, AASS, RAB37, SYTL3, NUPR1, NHERF4, RBCK1, CEMIP, LIF
Column: jitc-14-1-s005.xls-Sheet1-gene_name

Genes (374): F7, SORT1, COL6A3, CCRL2, KNDC1, TNC, SLC24A3, NAGS, LAG3, EGLN3, DDIT4, CYP3A5, VNN1, LAT2, PDE6C, SERPINF2, GDF15, ALDH1L2, IGFBP1, RCAN1, CD79A, ITGB7, GRIN3B, TM7SF2, PNPLA7, FBXO27, JMJD7-PLA2G4B, KCND2, LOX, BIRC3, TMEM176A, NDRG1, CD7, HILPDA, CXCL3, SPTBN4, PER2, CCN4, DNAJC12, BTBD8, PTH1R, NGEF, PNPLA1, ORM1, MT1X, AKNA, CXCL8, RND1, SRMS, HIC1, CALB2, SPINT2, PABPC1L, CDA, COL5A3, PTAFR, GCGR, FA2H, TBX19, IRF1, PAEP, CACNA2D4, PPM1J, BICDL2, CLGN, CD33, FUT6, BTG1, IL1B, CARD14, PCK2, PRKN, POFUT4, SLC2A3, LAMC2, MAFF, SERPINA5, DBP, DHDH, CNIH3, RBCK1, ASS1, IL32, CXCL16, PICK1, CA9, ERN2, AJUBA, SERPINA1, CDCP1, HOXB9, CLCN1, PPP1R15A, IL22RA1, SELPLG, EFNA1, ODAD1, C4BPB, TLR3, SHC2, MAST1, PLAUR, CLCNKA, FXYD3, TBX6, CLEC2D, IL20RB, ADSS1, NCF2, LRG1, TACR1, TRIM72, EGR2, DNAH5, RUNX2, COL1A1, NR1D1, ABCC12, VEGFA, MYH14, GREB1, PKD2L1, CRIPTO, ACVRL1, HSFX1, TNFRSF14, DUSP8, ADA2, PTGS1, LRRC2, PTN, CLDN1, SULT2B1, ATF3, MAFK, SLC9A5, SLPI, C2, ARID3A, LRRC32, CD8A, FUT3, TNFRSF9, HLA-C, TMEM79, TF, SYTL3, ALOX12B, ABCA7, ITGB2, EREG, KCNJ5, BEST1, G0S2, IGFBP3, ADORA2A, TNFAIP3, CD82, ECM2, RAB17, TFCP2L1, CX3CL1, MST1R, GADD45B, OAS2, EFNA3, LCN2, NFIL3, CXCL1, HYDIN, EPOR, MADCAM1, ENO3, ANKRD24, THBS4, PTHLH, CACNA1D, SLC45A1, ATP2A3, PCP2, TMPRSS3, PDGFB, KCNK6, PKD1, BIRC7, AKAP12, EEF1A2, MOGAT3, TSC22D3, TMEM178A, PTGES, ENTPD2, PDZK1IP1, SESN2, ERN1, CPVL, SH2D3C, GAL3ST2, LIF, GLDC, EFEMP2, ALDOC, MMP19, CXCL5, SERPINE1, PPP1R3C, CYP1A1, ADGRF1, CD247, DCN, TMEM88, BCL2A1, TFF1, CEBPB, TUBB4A, TH, SERPINA3, GPNMB, AZIN2, DUSP1, PLAU, RGL1, HDAC11, RNF144B, CLDN18, ESRRG, KANK3, APOA4, PRRT2, BATF, CYTH4, SLC28A2, IFIT1, COL16A1, CTH, ALS2CL, CAPN8, CCL20, MEGF6, ASGR1, PCOLCE, BIK, LDHD, PDGFA, ENO2, DUSP10, IL1A, KISS1R, ALOXE3, ITGA2B, MR1, GTPBP2, GPT2, TTC9B, C3, ST14, PEAR1, ITGAX, CXCL6, SDS, FBXO2, GPER1, FOSB, OPTN, MASP1, ANPEP, ZNF750, BHLHE41, AGT, ARG2, PIK3C2G, ACP5, BATF2, ABLIM3, CNTN6, PAPPA2, OCLN, PPFIA4, RORC, HAL, PRODH, TSLP, UNC13D, CD55, ITGA5, IER3, ENTPD3, FFAR2, SERPINF1, MAPK13, ARHGEF6, PFKFB4, F10, GNRH1, SALL4, HPN, KLF15, EGFL7, DEPP1, IL36B, ADM2, HCAR2, SACK1F, RGS11, RAC2, UPP1, ACAP1, ATP6V0D2, LCP1, IL37, ITGB4, GLRX, ERO1A, GRM4, CSTA, CBLC, INHBE, B3GNT8, CTSS, CD72, CPT1B, FUT1, ICAM1, FOXA3, RHEBL1, XAF1, TNS1, PTK6, KRT15, ICAM5, SLC11A1, CD244, ANGPTL4, ANKRD37, KLHDC9, VSX2, KDR, LRP2BP, CCL28, PNCK, ASNS, SECTM1, MSR1, TGM2, PROS1, ISG20, GADD45A, RARRES2, HEY1, KCNH2, ABCG1, GLI1, MUC20, LTC4S, ARHGAP45, TNFRSF10B, TRPC6, CARD16, PRSS8, PIGR, PRTN3, CPN2, LRRC61, ORAI3, SERPINA4, TGFB3, RAB20, CDC42EP1, SRGAP3, ARHGDIB, GALNT5, TFEC, PDE2A, IGFBP4
Column: jitc-14-1-s007.xls-Sheet1-node1_gene

Genes (382): APOA4, TFF1, FUT3, SERPINA6, PER2, ABLIM3, SDS, PHACTR1, OAS2, PRRT2, SCG5, TMEM176B, CCNP, TBX19, MAP3K12, ABCA7, FOXA3, PNPLA1, EGR2, KCNK6, PDE6C, LCN2, GGT5, IGFBP3, GPER1, PROS1, ARHGAP45, PTGES, TNFRSF9, FAM167A, KLHDC9, TGM2, LRRC2, ACVRL1, B3GNT8, NT5M, TMEM145, NCKAP1L, ISG20, PNPLA7, PKD1, TNFRSF14, ITGB7, MAFF, DUSP10, ITGA2B, F10, CD300LB, CXCL16, GPT2, KLC3, IL22RA1, VDR, HAL, MEGF6, FOSB, TRPC6, GSN, CDCP1, DNAH2, RIMS3, INHBE, CPN2, CXCL17, PIGR, SHANK2, PTAFR, TSSK3, EFEMP2, TSLP, FBLN2, CHAC1, ATP2A3, CASP1, CLDN1, NIBAN1, H2AC8, IGFN1, LCP1, CCN4, ADGRA2, GLI1, IRF1, PTPRH, CARD14, DEPP1, AZIN2, GRTP1, MAST1, THBS4, KDR, SOD3, CTH, VNN1, GPR35, PIP5KL1, CCL28, SERPINA1, PEAR1, FCAMR, IGFALS, ATP6V0D2, HES7, ARHGEF6, CNIH3, ALOX12B, ANPEP, FBXO32, SLC37A2, HLA-C, RPTN, IL31RA, PICK1, MYO7A, ODAD1, MUC4, RHEBL1, SLC2A1, DUSP8, CCL20, ITGAL, RUNX2, BTC, RCOR2, AJUBA, FBXO6, ALDH1L2, LRRC32, SLC2A14, C19orf33, TSC22D3, HLA-B, EFNA1, PHLDB2, IL37, KCNIP2, CYTH4, NR1D1, ERO1A, FBXO2, BCL2A1, RORC, RAC2, PDGFB, PAEP, PTGDS, ARG2, ITIH3, RGS11, BEST1, PER1, SHC2, PTH1R, TM7SF2, BATF, HDAC11, SERPINF1, MCF2L, PDE2A, GMDS, PTK6, CD244, HCAR2, CHST11, CCRL2, HEY1, CD55, CYP1A1, EPHB2, ADORA2A, AGT, TMIE, JMJD7-PLA2G4B, PFKFB4, CXCL2, KCNMB3, ABCG1, EEF1A2, CXCL8, NFATC4, GRIK4, CD247, CLCN1, NFIL3, RGL1, BIRC3, ULBP2, CD33, PTHLH, COL6A3, F7, HYDIN, RASAL1, PLAUR, ERN1, CLIC3, PAPPA2, TBX6, ENO3, FUT2, CTSS, AASS, ARID3A, TMPRSS3, TMEM74B, IGFBP1, TUBB4A, RASSF4, ITGB2, GRM4, BATF2, PRTN3, LOX, GPNMB, ADAP1, FYB1, MNMIP1, SERPINF2, ASGR1, POFUT4, LRG1, VWA5A, CBLC, BACE2, CD7, HOXB9, IFIT1, RBP4, CDKN1C, CYP3A5, C1QTNF12, BHLHE41, MMP19, CD79A, DNAH5, LOXL2, IL1RAP, ALOXE3, UNC5B, SYTL1, VEGFA, SPINT1, TH, RASSF2, GNRH1, GCGR, PRODH, DAPP1, CRLF2, FFAR2, XAF1, SPTBN4, SRGAP3, CEBPB, MUC20, CXCL5, SRMS, SCNN1D, GLDC, NCF2, ADM2, PTN, COL5A3, KLRC2, CXCL1, COL16A1, MST1R, SDC4, SH3BP2, ZNF554, ACSM4, PTGS1, ATF3, LRRC61, SERPINA5, CALB2, SERPINE1, TFF3, NAGS, NDRG1, CD163, PRKN, OCLN, IL20RB, LAMB3, EGFL7, HES4, ORM1, CARD16, FXYD3, IL1B, CD8A, TNFRSF10B, CA9, HLA-F, C3, CLCNKA, ICAM1, CCPG1, CACNA1D, GADD45A, DDIT3, FUT6, MT1X, NGEF, ANGPT4, CDA, TGFB3, ASS1, KCND2, CXCL3, MAP3K15, SPINT2, ITGAX, DUSP1, ADAMTS14, ZHX2, FGF9, PSMB9, TACR1, SLAMF7, CD72, RBCK1, HAPLN3, PPP1R13L, HSFX1, PPP1R15A, TRIM29, INSC, RND1, COL28A1, TNC, CACNA2D4, SLPI, TMC5, KCTD11, ECM2, ERRFI1, ENO2, NUPR1, DUOXA1, IL32, PID1, TLR3, MGAM, DGKA, FUT1, IL1A, TLL2, PNCK, TNFSF15, ENTPD2, CPVL, RASGRP3, SLC24A3, MASP1, COL1A1, KCNC3, ROBO3, PDGFA, ANGPTL4, DDIT4, GOLT1A, PMEL, PRSS8, ITGA5, C2, RAB20, LY96, MYH14, ADSS1, KCNJ5, LAMC2, PLAU, TF, FAXDC2, AHSG, ESRRG, PLXNB3, SORT1, RAPGEF4, GIPR
Column: jitc-14-1-s007.xls-Sheet1-node2_gene

Genes (374): GLDC, HAL, FXYD3, PPM1J, ITGB4, LAMC2, CLCN1, DUSP10, DHDH, ARHGEF6, TSC22D3, ATP6V0D2, UPP1, MR1, PNCK, CLEC2D, CD82, ANGPTL4, RBCK1, IL1B, ESRRG, TRPC6, CYP3A5, CD7, PKD1, CCL20, INHBE, CYP1A1, TGM2, LRP2BP, PKD2L1, TNFAIP3, AGT, ICAM1, LAT2, RGL1, TLR3, ODAD1, CCN4, GNRH1, MYH14, CCL28, TH, TM7SF2, GLI1, EPOR, PDGFB, CXCL8, TTC9B, PRTN3, RHEBL1, PLAUR, BIK, TNFRSF9, PFKFB4, HEY1, CXCL1, ASGR1, ORAI3, CXCL3, LIF, GCGR, PTH1R, SLC24A3, LAG3, TMEM88, CD247, ZNF750, ANPEP, IL20RB, C3, TBX6, IER3, ANKRD24, HIC1, BCL2A1, RNF144B, BIRC7, TNFRSF10B, FUT3, ACAP1, PNPLA1, EFEMP2, F10, TNC, KLHDC9, CNTN6, EGFL7, TMEM178A, ALOX12B, SDS, TF, ITGA5, SYTL3, CXCL5, KNDC1, GREB1, SLPI, KLF15, SERPINF2, ABCA7, PRSS8, TMEM176A, PTGS1, GADD45A, ENTPD3, NDRG1, ALDH1L2, HYDIN, GRIN3B, POFUT4, NR1D1, ACVRL1, ALS2CL, B3GNT8, PCOLCE, SRMS, PPFIA4, CD79A, IL36B, G0S2, MUC20, PNPLA7, EFNA3, FUT1, ADGRF1, EREG, SLC2A3, ATF3, IRF1, PRRT2, TFEC, TNS1, PLAU, MT1X, TNFRSF14, TUBB4A, SERPINA5, KANK3, SPTBN4, BTBD8, MASP1, PTHLH, SORT1, CEBPB, ARG2, RAC2, ERN1, SERPINE1, MAPK13, FFAR2, C4BPB, IGFBP4, ADM2, ST14, BICDL2, PDGFA, KCND2, FUT6, ANKRD37, CXCL16, IGFBP1, ITGAX, FBXO27, RGS11, SESN2, DUSP8, IL22RA1, AKAP12, DNAJC12, BATF, ENTPD2, GPNMB, MAST1, AJUBA, PPP1R3C, MAFF, IFIT1, ABCG1, PPP1R15A, LTC4S, SLC11A1, CDA, RCAN1, ARID3A, CDC42EP1, ALOXE3, EFNA1, SERPINA4, PIGR, DUSP1, SECTM1, PRODH, CPVL, RAB17, ERN2, GTPBP2, PICK1, LDHD, SHC2, LRRC2, VEGFA, PIK3C2G, TSLP, PRKN, DBP, C2, SRGAP3, COL1A1, MADCAM1, PROS1, PAEP, UNC13D, HOXB9, SACK1F, VSX2, TGFB3, APOA4, ADORA2A, CCRL2, NCF2, PABPC1L, GADD45B, COL16A1, BHLHE41, DEPP1, CD72, ITGB7, ATP2A3, HDAC11, SLC45A1, CTSS, ISG20, GALNT5, LRG1, TACR1, MST1R, PER2, GLRX, ABLIM3, SALL4, NFIL3, RARRES2, IL1A, DDIT4, HCAR2, HLA-C, LCP1, ENO3, BIRC3, LRRC32, FA2H, MOGAT3, TFCP2L1, SERPINF1, ACP5, PTGES, BATF2, IL37, ECM2, TMEM79, THBS4, CAPN8, NAGS, CLDN1, CD55, TMPRSS3, COL6A3, SERPINA3, CD33, BEST1, PTK6, FBXO2, KRT15, CYTH4, ALDOC, CARD14, SLC9A5, CA9, SH2D3C, CD8A, SERPINA1, DCN, OAS2, DNAH5, IGFBP3, SELPLG, MEGF6, COL5A3, LRRC61, HPN, EEF1A2, ASNS, KCNJ5, ABCC12, CPN2, TFF1, MMP19, OCLN, TBX19, KDR, FOXA3, MSR1, CLDN18, CXCL6, CLCNKA, ASS1, MAFK, XAF1, ITGA2B, ORM1, RUNX2, ADA2, RAB20, OPTN, CRIPTO, CBLC, KCNH2, CARD16, PAPPA2, EGLN3, CLGN, ICAM5, TRIM72, HSFX1, GDF15, CX3CL1, CACNA1D, LOX, SULT2B1, LCN2, PALM2AKAP2, CALB2, JMJD7-PLA2G4B, ITGB2, CACNA2D4, GAL3ST2, AKNA, BTG1, CTH, VNN1, PDZK1IP1, GRM4, IL32, PCK2, CDCP1, PEAR1, FOSB, ERO1A, F7, GPER1, NGEF, CD244, ENO2, SPINT2, GPT2, RORC, ARHGDIB, KCNK6, KISS1R, PTN, SLC28A2, RND1, PDE6C, PCP2, CPT1B, ARHGAP45, PTAFR, PDE2A, CSTA, ADSS1, CNIH3, HILPDA, EGR2
Column: jitc-14-1-s007.xls-Sheet1-node1_name

Genes (382): CYTH4, HSFX1, COL6A3, HAPLN3, PDGFB, BATF2, MYO7A, RCOR2, MUC20, GPNMB, TMIE, APOA4, FXYD3, CPVL, ITGB7, CLIC3, CCN4, IL22RA1, PDGFA, CD55, PPP1R13L, ADAMTS14, ALDH1L2, PTGES, GOLT1A, CLDN1, PNPLA7, DUOXA1, IGFN1, LRRC2, PFKFB4, FUT2, CA9, NFATC4, ISG20, ASS1, TGM2, ATP6V0D2, PTGS1, RIMS3, PTH1R, COL1A1, ABLIM3, TSSK3, EEF1A2, PKD1, ESRRG, CASP1, ARHGAP45, CCPG1, NT5M, ANGPT4, RAPGEF4, GMDS, TNFSF15, PID1, PICK1, ERN1, OCLN, ALOXE3, DAPP1, PTHLH, CHST11, CACNA2D4, GGT5, PRSS8, F7, RUNX2, SYTL1, TLL2, FBLN2, ACSM4, ENO3, IL31RA, NAGS, CD300LB, NDRG1, GADD45A, FBXO6, SERPINA6, EPHB2, PDE2A, AHSG, ECM2, CD7, EGFL7, SLC2A1, HYDIN, ASGR1, LAMC2, MYH14, DDIT3, DEPP1, GRM4, MASP1, TF, PLAUR, FAM167A, TUBB4A, PDE6C, KCNK6, GCGR, PNPLA1, TMEM74B, SORT1, IRF1, IL1A, FUT1, EFNA1, RORC, PHACTR1, PHLDB2, ICAM1, CXCL1, GLI1, CD244, BACE2, CARD16, CBLC, C19orf33, GPT2, LAMB3, ABCA7, KLC3, SPINT1, KCND2, TNFRSF10B, SPINT2, PAEP, BCL2A1, CXCL3, RND1, ALOX12B, CXCL16, DUSP8, B3GNT8, MEGF6, AGT, FAXDC2, XAF1, CD163, ADAP1, IL32, TACR1, DUSP10, CPN2, BHLHE41, PAPPA2, NIBAN1, MMP19, CXCL8, MAP3K15, HOXB9, CNIH3, TRPC6, ITGAL, HEY1, ITGB2, ARID3A, C3, ANGPTL4, COL5A3, HDAC11, ATP2A3, GLDC, FBXO2, PNCK, TLR3, KCNJ5, FOXA3, RBP4, ULBP2, ORM1, MAP3K12, NR1D1, MNMIP1, C1QTNF12, PTGDS, HLA-F, MCF2L, ITGAX, LRG1, CD33, HAL, ADORA2A, BATF, MUC4, FOSB, CYP3A5, ABCG1, DDIT4, SERPINA1, SERPINE1, DGKA, COL16A1, EGR2, GRTP1, LRRC32, RPTN, COL28A1, HES4, ARHGEF6, SPTBN4, CXCL2, ITGA2B, INHBE, TMC5, SRGAP3, ITGA5, KCNIP2, TRIM29, GRIK4, CD72, RASSF2, CCL28, FBXO32, DNAH2, VEGFA, CRLF2, UGT1A3, IGFBP1, NCKAP1L, OAS2, ADGRA2, TSC22D3, MAST1, VDR, SDS, THBS4, HLA-C, SCG5, CDA, EFEMP2, SERPINF2, RHEBL1, BTC, IL1RAP, CXCL5, PLXNB3, PROS1, FUT3, SDC4, TFF1, ERO1A, ERRFI1, TNFRSF9, RAC2, PMEL, GIPR, TBX6, ADSS1, MST1R, PEAR1, C2, VWA5A, PRODH, ENTPD2, CCL20, SRMS, ROBO3, CDKN1C, CXCL17, FCAMR, TMEM145, KDR, MGAM, DUSP1, PER1, IL1B, ODAD1, UNC5B, AJUBA, TMEM176B, ATF3, ANPEP, F10, PRKN, CTSS, TGFB3, SHANK2, MAFF, CTH, PRRT2, PPP1R15A, ARG2, LRRC61, GSN, CLCN1, SLPI, SH3BP2, HLA-B, ACVRL1, TBX19, CYP1A1, LOX, SCNN1D, TNC, FFAR2, IL37, PTK6, INSC, PER2, LCP1, PTN, RASGRP3, RASSF4, CARD14, NUPR1, GPR35, SERPINF1, HES7, AASS, FGF9, CACNA1D, NFIL3, SLAMF7, PIP5KL1, TMPRSS3, BIRC3, JMJD7-PLA2G4B, PSMB9, CD79A, KCNMB3, CLCNKA, SLC2A14, ITIH3, CALB2, PLAU, LCN2, ADM2, NGEF, IGFALS, TM7SF2, ENO2, TNFRSF14, CHAC1, IGFBP3, CCRL2, PIGR, PTPRH, TFF3, NCF2, PRTN3, H2AC8, MT1X, SHC2, FYB1, TSLP, SERPINA5, HCAR2, VNN1, SLC37A2, KCNC3, ZNF554, KLRC2, CDCP1, CD247, IL20RB, RGL1, DNAH5, BEST1, SLC24A3, CEBPB, FUT6, CD8A, GNRH1, TH, ZHX2, KCTD11, LY96, RAB20, POFUT4, IFIT1, PTAFR, GPER1, SOD3, KLHDC9, RBCK1, RASAL1, CCNP, LOXL2, RGS11
Column: jitc-14-1-s007.xls-Sheet1-node2_name

Genes (68): IFI35, MRPL40, MRPL24, MRPL16, MRPL49, RNF213, YWHAZ, RPS23, RPL27, MRPS30, MRPL9, RPL8, MRPL39, MRPL15, RPL18A, RPL23A, MRPL45, AMPD2, NONO, RILP, GOLGA2, MRPL28, PRPF38A, RUVBL1, PPP1R12A, RPL10, MRPL10, SFPQ, MRPL30, MTDH, RPS6, MRPL53, MRPL48, GSE1, RPS11, MRPL44, MRPL3, TOP1, CDC42BPB, DOCK6, LRCH4, IGF2BP1, ASMTL, MFF, RPS20, HNRNPU, RPL9, RIGI, MRPL46, MFAP1, RUVBL2, AIFM1, MRPL37, TSR1, ALAS1, NMI, NUCB1, GADD45GIP1, MRPL13, MRPL50, MRPL19, MRPL4, RPL30, MRPL38, MRPS18A, RACK1, LONP1, MRPL47
Column: jitc-14-1-s008.xls-Sheet1-MS1

Genes (122): RPS14, DNAJC10, RPL13, AIMP1, AFG3L2, PTBP1, NPM1, SEL1L, RPL27, PRPF19, PABPC1, DDX18, ZC3HAV1, STOML2, ALYREF, CPT1A, ILF2, SGPL1, RPS6, RPS12, DARS1, VAPA, RPL4, TBL2, ILF3, EWSR1, RPL23, RPL18, RPL23A, RPL37A, KARS1, MRPL11, RPS11, H1-5, DDX17, RPL32, NOP2, STAU1, HNRNPA0, RPLP2, RPL10A, GOLGA2, RRS1, RUVBL1, AATF, RRP12, DHX9, RPL9, LETM1, COX4I1, RPL5, MTDH, RPL10, RPL11, RPS7, FASN, PCBP1, RPL30, RRBP1, RPS9, GRSF1, CLN6, RPN2, SND1, HKDC1, RBM28, DNAJB11, HSD17B11, PLRG1, LACTB, RPL35A, PRPF4, LYAR, RUVBL2, HYOU1, MTREX, CDC5L, RPS3, AIFM1, RPL7, RPL14, RARS1, RPS8, EPRS1, RPS17, RPL21, TF, HSD17B4, SRPRA, PDIA6, VDAC1, RPL36, TOP1, IGF2BP1, TUFM, MYBBP1A, RPS3A, MRPL46, HACD3, RPS23, ASGR1, NNT, PSMC5, ASPH, NUCLEOLIN, RPL18A, SYNCRIP, CSE1L, RPL15, RPL34, PRKDC, RPL8, RPL31, RPL6, DDX21, PECR, SRP14, RPL28, RPS13, MGST1, SPTBN1, ABCF1
Column: jitc-14-1-s008.xls-Sheet1-MS2

Genes (35): RPS6, RPL18, RPL18A, RPS19, ALB, CPS1, RPL13, RRBP1, H1-4, RPS18, RPL35A, RPL4, RPS5, RPS4X, RPS8, RPS3A, NUCLEOLIN, RPL28, H1-5, RPLP2, RPL8, RPL9, RPL11, HSPD1, DDX17, ILF3, RPL19, RPL30, SFPQ, RPL6, SND1, CKAP4, RPL32, RPL23, MTDH
Column: jitc-14-1-s008.xls-Sheet1-MS3

Genes (18): CNDP2, ABCA6, RAB3GAP2, MYO1B, SMAP2, SLC18A2, NUDCD1, BMP8B, CIP2A, DHX33, TMEM254, CACNA1D, TP53, MED25, DSG2, HERC2, SUSD2, CHLSN
Column: jitc-14-1-s009.xls-Sheet1-MutatatedGene

Paper: PMC12853547
